Paper: PMC4762220
Source: Rummagene, which extracts columns of genes from supplementary tables. Genes are given as human symbols even where the study used another organism, and not in the table's order.

Column: v1.xml-Table_2-Factor
Genes (10): THAP1, GTF3A, AIRE, APEH, DEAF1, HIF1A, HIC1, FLII, TBX5, NFE2L1
